Paper: PMC9395525 (part 2 of 4)
Source: Rummagene, which extracts columns of genes from supplementary tables. Genes are given as human symbols even where the study used another organism, and not in the table's order.

Column: 41467_2022_32691_MOESM4_ESM.xlsx-fig_2c_MF_DC_cluster_markers_ta-X
Caption: of the ‘Seurat’ pipeline30 to identify cell type-specific transcripts distinguishing each cell population (Fig. **1**)  Supplementary Data 1
Genes (1142): LAPTM4A, RPLP1, PSME1, CAT, SLC35A5, TOX, GPR183, SPRED1, QKI, SAMD9L, DAPK2, PDCD4, CCND1, EIF4E, FRMD4B, ARHGAP5, PLBD2, MAFB, MSL1, STAB1, GPR155, MOB3B, C2, LASP1, REC8, CNOT10, BCL6, SLC7A8, CCNI, PTPRE, FAM107B, FAU, LNPEP, NFAT5, GPRIN3, NUCLEOLIN, RPL23, NIFK, MTMR10, EIF3K, ATP5MG, WARS1, MALT1, HES1, TAF4, CCT6A, ITSN1, CHD1, MFSD1, RGCC, DUSP18, SPINT2, SLC40A1, NRAS, TNFAIP8, C1orf21, CHP1, CD36, C1QB, CPED1, LY75, IL18, SLC30A9, NUBPL, SLAMF8, MTPN, PIK3R1, JAML, ITGB1, PLCG2, IRF8, KLF13, ZNF711, RPS18, SNX6, PRKAR2B, ATP2B4, SPTLC2, CLEC4F, ZBTB20, CERK, MRPS16, MYADM, C1QA, CPM, STRBP, SFT2D2, PA2G4, PHF3, MYO9A, HLA-DOB, SLC41A2, CDH17, HMGN1, OXCT1, DUSP10, NFKB1, ARPC1B, TMEM258, PIK3C2A, PHB2, WBP11, FLNB, SMAP2, BLOC1S6, GNG5, KIAA1143, SLC24A4, PBX3, OSBPL1A, PLEKHA2, FCHSD2, NUS1, SPTAN1, MAGEF1, TGFBI, HLA-DOA, EXOC5, TMT1A, EIF4EBP2, DENND5A, BCL11A, CHMP5, VHL, TES, STK38, PWP1, CYTIP, NAAA, MGAT4A, RPL26, HMGB1, ATP5F1A, ASAH1, CLEC10A, CAPZA1, FAR2, CHST11, TXNDC15, AAK1, RTN1, RPL12, SRP72, ANPEP, GIMAP8, EIF3M, LACC1, PRCP, RPL23A, GPAT3, MFF, HNRNPA2B1, MAN1A1, AGFG1, ME1, TCF12, LMBR1, RASGRP3, NEDD9, PSAP, SIRPB1, EPB41L3, ADSS2, C1QC, GOLGA8B, MRPS31, GPNMB, PIK3CG, SLC38A2, SNX31, ITGAV, RELA, PPIA, ATL3, SLCO2B1, TRPS1, CHN2, AHNAK, CXCL8, YWHAG, TSPAN13, STIM2, DCK, DDX5, MSMO1, N4BP2, LY86, LIN7C, TMPO, LST1, CTDSP2, CCDC152, SIRAL2, PLSCR1, EFL1, PLEKHF2, KDM2B, ANKRD12, RBL2, HECTD2, ANXA2, AGPS, COTL1, LIMA1, GPT2, DECR1, TCHP, CEP128, VAMP7, DGKH, GAPDH, APEX2, ATP5PF, C21orf91, TBCB, MSN, LYN, GTPBP8, CD55, ARPC5, LAP3, CD81, RPS23, DIP2B, DR1, TUBA1C, ARF6, DIAPH1, TMEM176B, CSF1R, CIITA, ELF4, HNRNPR, RALA, RUNX2, NAA50, APOL3, TMEM230, VAC14, PSENEN, NACA, POLR2K, STARD4, RANBP2, PDE4DIP, ILF2, GLUL, TAPBP, SCLT1, ADA2, PRDX3, PPP1R12B, NR1D2, IFT25, INSIG1, ITGB2, HLA-DRB1, RYBP, USP45, DIPK2A, PIK3CB, RASSF5, MYCL, CX3CR1, PSMB6, PLIN3, SERBP1, CDK2AP2, HLA-DRA, FCHO2, HMGCS1, LPP, CCR1, MYOF, DDI2, PRKCA, S100A4, RAB11FIP4, HIPK1, TMBIM6, BCL2A1, RPL18, IDS, ESD, VCAN, GFOD1, ZYX, LRBA, FYTTD1, SNRNP200, SERPINB8, ATP8B4, ALCAM, MAF, C2orf69, PAWR, ZNF609, PYURF, MITF, PCBP1, MOB4, RPS15A, OGFRL1, REEP3, COMMD7, CCDC6, GALNT7, PIP4K2A, SH3BGRL, CDC42SE2, CSTB, CTNND1, POMP, PTK2, CLCN4, HPS5, CYB5R3, SPECC1, CCNG2, SMS, DHCR24, FAM117B, RBX1, RAB7A, ECD, KCNK6, OTUB1, AXL, REPIN1, PRXL2C, IMP3, TFEC, TSG101, ANXA4, CCL3, HLA-DPB1, CBL, NUDT16, RAB30, ACSL1, REV3L, CAPNS1, GATAD2B, HADHA, HLA-DQA1, HSPA8, IFI44L, SMARCC1, TASOR2, FNDC3B, DYNC1LI1, CSNK1A1, IL6ST, ADAP2, B2M, SRSF2, SLAMF7, DSC2, ADGRG6, GRSF1, HIF1A, ARLN, ABCA1, WDR75, MARCHF8, HIPK3, RPL27A, REEP5, RPS20, HLA-B, YIPF3, OSGIN2, CLNK, THEMIS2, CSRP1, RIPOR2, GPR34, UBE2D2, PDHB, MAP2K6, CAND1, ARF1, OSBPL3, TBC1D4, UTP3, XRN1, PPP4R3B, SET, WDR43, VSIG4, CCL4, SPN, PLEKHM3, SERPINF1, ARF4, TPM4, SNX10, HDLBP, ATXN1, FADS1, RNASET2, PPP4R3A, LMO4, MX2, SERTAD2, ETV6, ZNF710, BZW2, BIRC3, NDUFB3, SCIMP, TENT2, USP1, C6orf62, INPP5F, ACTR2, GTF2E2, MYH9, CS, IVNS1ABP, NDUFA6, TRERF1, PPT1, FPR3, NCALD, ARL4C, MRC1, SEC24A, ADGRG5, HSP90B1, DMXL2, GNG7, TRAF3IP3, SLC6A6, NCEH1, EIF4G1, BRK1, VPS13D, SLC9A7, SCML1, TXN, PFN1, MKNK1, KATNA1, CASD1, IFITM3, PTDSS1, HLA-E, HLA-DPA1, KHDRBS1, NAP1L1, ATXN10, KIAA0040, TYROBP, SUB1, CYB5B, RPL4, GASK1B, ADCY7, RAB29, LYRM4, COX5B, MBNL1, IFT57, C1orf162, EIF3E, SEPHS2, MIA3, SYF2, NDUFAB1, RNASE6, BAG4, BLTP3A, ZFAND6, GBP5, PPP4R1, ZNF22, PPP6C, ITM2B, STON2, PGK1, FBXO28, ARL6IP1, CASP2, LYZ, EFHD2, CTSD, HLA-F, AMZ2, SMC4, PSMB1, MSR1, TJP2, FNBP1, CD63, BCCIP, YBX1, CKS2, ZNHIT6, RUBCNL, TRIM14, SGPL1, CMKLR1, MARCHF5, UTRN, GSTP1, ARL8B, SDCBP, VPS29, FHIP1B, SH3BP5, SCRN1, TTYH3, RPL7L1, DPP4, A2M, PRDM1, SCN4B, SLFN11, RAD23B, TRA2B, ATP5MC3, RB1, GMFG, MAPK1IP1L, OFD1, KLHL2, ATP2B1, ERAP2, ZFYVE16, TPMT, CTSB, FAM222B, SHTN1, PHF6, SAP18, NRP1, BICD1, EMILIN2, FUCA1, PTMA, DCAF7, RGS10, SGMS1, DBNL, UBE2L6, ADAM8, SRP9, GALNT3, RPL8, TMEM273, THAP11, G3BP2, PLEK, LTA4H, ZDHHC21, CASP4, CDV3, MAP4K5, CMIP, PFDN5, TCF7L2, PPHLN1, P2RY14, MYO5A, LIPA, GRN, PDIA6, SNX9, HNRNPH2, CD48, LGALS1, GUCY1A1, CSK, RHOG, HIPK2, IGBP1, RPL10, OSTC, FAM13A, ERH, MYC, ADAM19, NPL, TTC9C, WWP1, GSTM4, RAB11FIP1, RHOA, DDX39B, NAA40, UBA2, BAZ2B, ARHGAP30, PLEKHA5, LRRCC1, CSF3R, FCGR2B, TMEM97, CD1C, STAT1, FYN, CPNE3, ELK4, MYO9B, PSMD11, TMEM176A, RPL28, WIPF1, SEC61B, RAP1A, SNN, MAPK9, SCFD1, TMEM260, PRDX1, PSMD14, CTSC, GNAS, PALLD, IL17RA, RAB11A, RTRAF, CD84, TLR4, PPP1R2, KIF16B, ITPRID2, SLC8A1, CAMKK2, DOCK8, PRKCD, ACTN1, AP1S2, RMP64, ATP5MC2, MRPL1, TRAF5, PRKACB, VASP, C1QBP, BACH1, AKR7A2, HSPA4, HNRNPDL, TLE1, ABRACL, TSPAN2, STK17A, CKLF, LGMN, ROBO1, CCDC122, WDFY2, PRKCB, FMNL2, FCGRT, ADAMDEC1, CD226, RBM47, TAP1, RPLP0, EED, GLTP, SNRNP27, OXSR1, RPL15, OSBPL9, SERF2, AKAP9, PCNA, GAPT, PPP1CB, KDM1B, SIKE1, TFDP1, SF3B6, HLA-C, SPIDR, SIGLEC1, MCUR1, RPAIN, ATF6, IGLL5, CHRAC1, RAB8B, MPC1, PTRHD1, SLC39A9, PPP1R15B, FCER1A, DCTPP1, AGPAT1, FXYD5, FOXJ3, AP2B1, BLOC1S2, SUSD3, MERTK, IQCE, HNMT, CREBRF, HNRNPAB, TIMP1, AKAP6, AKR1B1, STX3, PSME3, ABCC5, BAZ1A, TMEM243, GBP2, AKAP13, FAM20B, AKAP11, RPL37, NDUFA12, MPEG1, LRRFIP1, WDFY3, VMA22, CYRIA, ASPHD2, RLIG1, RNH1, EBNA1BP2, ZMIZ1, EPRS1, SEC24D, TMSB10, SRGN, FRMD4A, LTV1, RBM3, PSMA4, NCOA7, FAM135A, CREB5, CD33, WNT5A, MRPL20, SLC38A11, TOMM34, BTG1, SLC1A5, MANF, RPL39, HIVEP2, CSF2RB, EPB41L2, HNRNPLL, PNRC2, ARHGEF1, UCP2, TPI1, TPT1, SCARB2, MCOLN2, ASAP1, LITAF, SELENOP, SRSF8, ATP5F1E, CSDE1, CNOT1, ID2, ATP5PB, CADM1, IFITM2, DPY30, MCL1, SRSF1, PSMB8, FGR, ADD3, CCDC126, MS4A4A, TXNIP, SCCPDH, IGF2R, CBX5, XCR1, ARL11, NAV1, RPS4X, ENPP2, SRP19, WDFY4, MBD2, SEPTIN11, TAF15, DNTTIP2, CPNE1, OST4, THOC7, USP10, AP3M2, PPIB, EIF3I, SOCS4, CASP1, YPEL5, ITGB5, RPN2, ADGRE2, TYK2, RPRD1A, SSH1, DAB2, NPC2, TIGAR, ACLY, SAMHD1, TMEM107, MS4A7, LAIR1, CCAR1, HCST, RASSF3, SASH1, SNX25, DNASE1L3, GCSAM, COX8A, CSNK2A1, FOXN2, SELPLG, ITPR1, HNRNPA1, PDE6D, CCND2, TMEM131, MMD, RPL22, EIF2S3, TNFAIP2, ZFHX3, HTT, TNPO1, SRSF4, TMEM154, UVRAG, FOSB, AHCYL2, TAF10, TMEM131L, USP14, MRE11, LILRB5, KYNU, SELENOS, ZDHHC17, PTMS, PITPNA, POU2F2, RGS19, CACYBP, CYFIP1, EIF5B, PRNP, KIAA1958, GSE1, DAZAP2, ST8SIA4, CAP1, RAC2, GBP1, ALDH1A1, ST3GAL5, EDEM1, SPTY2D1, CEACAM1, SLC46A3, TMEM167B, MOB1A, CCSER1, EIF2S2, GTF3A, MARCKS, EIF1, TXNRD1, SERP1, SAT1, NCF4, WDR1, RGL1, S100A10, ERO1A, SIPA1L2, CNIH1, UQCRH, DAPP1, COX5A, ICE1, S100A6, RPL24, FOXO3, MYEF2, RPS15, CHD6, PYCARD, ADGRE5, SLC7A7, CMTM6, PCNP, C3AR1, GCH1, CAMK2D, ASB2, PAK1, BTF3, FAM32A, TRIO, AP1B1, VIRMA, SEC13, SAMSN1, DEGS1, SDCCAG8, CYLD, FUT8, LAMP3, ZC3H15, NLRC5, CEP350, OAZ1, RBM12, CD1D, ARHGAP18, TNFSF13B, BMP2K, CUL1, HMGCR, KARS1, IDH2, NDUFC2, FDFT1, TTC1, ANXA7, TCF4, ITPR2, AP2A2, CMAS, DHTKD1, SH3BGRL3, TRAPPC1, MS4A6A, FBXO46, CREG1, DHX15, KDM7A, DOCK7, EML4, TMEM43, GPR171, BET1, PPP4C, SECISBP2, SMIM14, SLC4A7, CD44, C9orf72, GOLPH3, PARM1, DBN1, CCSER2, SFMBT2, GBP4, VPS41, ENPP1, NCF2, OXA1L, SEPTIN6, POGK, TIMP2, SDC3, MNDA, HEATR5B, IMPA2, TBL1XR1, FBXO7, CD209, PTPRC, UBE2L3, STX6, TMA16, EIF4E3, RCN2, PON2, POLR2D, MTDH, SRGAP1, CD207, BCLAF1, RNF130, IDH1, GNPDA1, SLC38A9, FZD3, RPL35A, ZFP36L1, EGR1, MRPL3, SOAT1, ADAM9, ATAD2B, ATP11C, YIPF1, EIF3B, PARP1, RPS21, RBM39, TBC1D12, RGS1, HLA-DQA2, ITGA9, CD101, NDUFAF3, DST, RPS3, PTPN22, HNRNPC, PDK4, UBLCP1, FCMR, GTF2A2, KIF2A, PDCD6, ATG4C, ARF3, SACM1L, FTL, PLPP1, GLIPR1, ENO1, PEA15, SMURF2, DPM1, LGALS9, CLN8, GNPNAT1, FASTKD2, GOLIM4, SLC25A5, PARK7, MARK3, CXCL12, ADORA3, QPCT, ATP6V1H, ATG3, CAB39, RTCA, PBDC1, DENND4C, NMI, GTPBP4, RPL9, RPL38, DOCK4, ATP6V1B2, PSMD10, PAQR8, MACROH2A1, SNRPD3, LPAR6, RSL1D1, RPS6KC1, VCAM1, ZCRB1, HMGA1, SPIN1, EVI2B, HNRNPD, CALM3, FARP2, GGTA1, AK2, TBC1D9, CHCHD2, ZEB1, BRI3BP, CD1E, ELK3, CST3, SC5D, CLIC1, SMC1A, EIF3A, PMP22, UBE2N, GPX1, DCLRE1C, PIK3R4, IQCB1, TMEM14A, TIAM1, HTATSF1, GNAQ, ARHGEF12, SPPL2A, CCT2, ACER3, SRPRA, GOLGA3, INPP5D, MAP2K1, RAP2B, GDI2, PNPLA4, C9orf78, DLD, RANBP1, PSME2, LPGAT1, EIF4G3, FNDC3A, HNRNPU, MYO1F, PDGFC, DNAJA1, SERPINB12, PDIA3, IGF1, ERLIN1, PIM1, NAGA, DDX17, HLA-DQB1, EPS15, GATM, MOB1B, JAK2, RSU1, SELL, BTLA, AIM2, CD163L1, EEF2, CD163, CTSL, CXXC1

Column: 41467_2022_32691_MOESM4_ESM.xlsx-fig_2c_MF_DC_cluster_markers_ta-gene
Caption: of the ‘Seurat’ pipeline30 to identify cell type-specific transcripts distinguishing each cell population (Fig. **1**)  Supplementary Data 1
Genes (1272): AP3M2, GRN, MCOLN2, MRPL1, MBNL1, C1QC, MAN1A1, HNRNPU, SH3BGRL, VIM, ATG4C, TXNIP, PYCARD, HLA-B, YPEL5, RBM47, RPS29, TIGAR, CASP2, ZNF710, FASTKD2, GPX1, CTSH, INSIG1, PSMA4, CLEC4F, RAB11FIP4, PLCG2, REV3L, SEC61B, CYB5B, NEDD9, KIAA0040, RPAIN, QKI, LPP, MOB4, CKLF, IMPA2, EIF2S2, LIMA1, VMA22, FXYD5, CYRIB, C1orf162, CTDSP2, LYN, SAP18, GOLPH3, NPL, SLC25A5, ENO1, CNOT1, CX3CR1, PDE4DIP, RGCC, CKS2, MOB1B, PRKAR2B, CD226, KCNK6, SLC6A6, PSMD10, OXCT1, ACTR2, NFKB1, RPS23, PLEKHA5, OSGIN2, CD163L1, TXNRD1, GPRIN3, PRKCB, NFAT5, SLC38A9, ABRACL, RPL11, FRMD4A, TMEM14A, BACH1, PIK3R1, FYN, SH3BP5, EIF3B, SMARCC1, VAMP7, KDM7A, ZFHX3, PRDM1, RAB8B, DIP2B, DCTPP1, GPT2, SEPTIN6, EIF4G1, FAM117B, RPL30, NCF4, DNAJA1, GNB1, MSMO1, PLBD2, NCOA7, LTV1, CCDC152, DPP4, UBE2L6, RNASE6, RBL2, TYK2, PITPNA, ATG3, SCFD1, HMGCS1, RPL10, THAP11, HES1, CCL3, TPM3, PNPLA4, DBNL, NCEH1, PCBP1, IFT57, CD163, NAV1, FCMR, HLA-DQA1, TNFAIP2, CSTB, EIF4E, RAP1A, MRE11, TMEM131, COX5A, DENND1B, RACK1, TPT1, DBN1, SNRNP200, FNDC3B, SPRED1, CMIP, CSF2RB, USP45, MOB1A, JAML, UBE2D2, CCND1, TRAPPC1, ATP8B4, SLC7A8, VCL, INPP5F, MALT1, RPL8, AKAP11, KHDRBS1, CALM3, FUT8, CSDE1, STRBP, TMPO, TUBA1C, DLD, KATNA1, EIF3K, DCAF7, CPM, HNRNPDL, NUCLEOLIN, ARPC3, PRDX3, DNTTIP2, RPL27A, XCR1, KYNU, FLNB, PSMD14, STAT1, RSL1D1, SPIDR, CEACAM1, TBCB, TGFBI, WDFY4, MSL1, UTRN, BLTP3A, BTF3, CD209, ZDHHC21, LYRM4, GSTM4, AKAP9, ADSS2, EIF4B, DAZAP2, RPN2, ARHGEF1, CPVL, IFITM3, CSNK2A1, CSF1R, LIN7C, SRP72, CLCN4, HLA-DOA, DNASE1L3, SIRPB1, EFL1, LTA4H, TMA16, HLA-C, ZYX, HTATSF1, PSMD11, CLEC10A, SOAT1, SLFN11, TOX, APOL3, LY75, PRNP, AKR7A2, FCGR2B, NUS1, ATP5MG, DST, TRA2B, C2, MYO9A, PDCD4, PHF6, SAMD9L, MX2, RMP64, IDS, FAM32A, FOSB, ZEB1, MARCHF5, CCSER2, RPS6KA3, PPP4R3A, CUL1, CPED1, TSPAN13, CPNE3, SERBP1, CD1D, RAC2, HLA-F, CNOT10, RYBP, UBE2L3, HIVEP2, IQCE, DDX17, EIF2S3, DPM1, FOXO3, MANF, GNAS, VPS29, HSPA8, MACROH2A1, ABCC5, TRAF3IP3, PSME3, SRGN, RASSF5, RNF2, TBC1D9, RUNX2, CD55, SPN, PSME1, LAMP3, ATP5F1A, RPL10A, BAZ1A, ADGRG6, CSNK1A1, DEGS1, TAF4, TMEM43, AGPS, TMEM258, CREG1, GLUL, PPP1CB, ERH, KIAA0930, SCLT1, MAF, PRKACB, SIRAL2, CD1C, MERTK, RPL38, INPP5D, TMEM154, DGKH, EPS15, GLIPR1, SACM1L, SOCS4, ADAP2, NRAS, WWP1, LST1, GPR183, IGBP1, LPGAT1, MYL6, SAMSN1, ASAP1, SASH1, HNMT, SLC4A7, ATP5PF, COX8A, MRPL3, ARPC2, CTSC, RALA, NPC2, GOLGA3, FZD3, CCT6A, SNX10, SLC9A7, FGR, UBE2G2, AKAP13, SERPINB8, TAPBP, EMILIN2, MAP2K6, SEC24D, KDM1B, RPS6, ITGB5, PPP4R1, DDI2, DENND4C, DSE, SLC30A9, TFEC, UBA52, EPRS1, UBA2, SLAMF8, AK2, DUSP10, CCDC122, RPL14, BCL2A1, PIK3CB, LPAR6, AP1B1, LYST, MFF, ZMIZ1, REEP3, GNAQ, SHTN1, SCRN1, RPL23A, TASOR2, NLRC5, CLNK, GPNMB, DOCK8, TBC1D4, SGMS1, CNN2, HLA-A, RPL27, PNRC2, NAA40, PTDSS1, GLTP, IGF1, SMIM14, ST8SIA4, FNBP1, VCAM1, KIF2A, FCGRT, MYL12A, SLC46A3, HNRNPAB, PRKCD, CNIH1, ATP6V1H, SLC39A9, CAPZA1, PRR13, TMEM273, VIRMA, RANBP2, PABPC1, SLC8A1, HSP90B1, HIPK1, NIFK, CFL1, CCT8, RELA, CSRP1, CDK2AP2, SDCBP, SMCO4, C9orf72, TJP2, CTNND1, SRP19, GNPNAT1, RPS4X, RPS27A, GRSF1, UBLCP1, PIM1, DDX5, ARF4, PSMB9, SEPHS2, LRRK2, FBXO46, CYRIA, NUDT16, EVI2B, COMMD6, HLA-DPA1, THOC7, PHF3, WDR1, RAB7A, GATAD2B, RUBCNL, NOP58, YWHAG, ROBO1, DUSP18, GFOD1, RPS14, CD207, ADD3, TMSB10, OSBPL1A, CXCL8, ELF4, WDR75, RPS6KC1, SEPTIN11, ANKRD12, CHST11, SNAP23, FHIP1B, ALCAM, MAP4K5, LIPA, HDAC9, AHNAK, CREB5, TMEM176A, PPP4C, TRPS1, PDGFC, RPL12, PDIA3, LRRCC1, RPL26, EED, KIAA1958, SERPINF1, PSTPIP2, RBM39, C1QA, DDX21, ITGAX, LILRB5, MTHFD2, IRF8, TAF10, ASB2, RPL23, PRKAR1A, IDH1, MS4A6A, PIK3AP1, TBC1D12, MARK3, TNFSF13B, ARL8B, PTK2, RGS10, GAPT, MPC1, PPIB, GAPDH, FAM13A, ATP2B1, SIPA1L2, FARP2, CCSER1, PLEKHA2, GSE1, TLR10, REC8, LAP3, PARP1, SMURF2, FPR3, FCER1A, RPL7L1, TOMM34, SSH1, RTRAF, SELENOP, EIF1, LGMN, SNRPD3, MAPK9, CD101, LGALS9, NIBAN1, CCR1, SLC41A2, RPL7A, RASGRP3, PAK1, SUSD3, PPA1, TBL1XR1, SDC3, WARS1, SPIN1, PCNP, BIRC3, TRERF1, PDHB, ARHGAP5, SCIMP, GBP1, HLA-DRA, SMS, ARHGAP18, ECD, TCF7L2, ALDH1A1, IDO1, RHOG, KARS1, ACLY, TPM4, LRBA, SECISBP2, LRRFIP1, PSMB8, SLC1A5, BCCIP, RAD23B, TAP1, ITGAV, SERPINB1, RNASET2, VASP, TMEM260, PDCD6, RGL1, RPS5, CTBP1, CCDC126, CAP1, ATP5PB, EPB41L2, PSMA3, ITGB1, ARL11, CD84, SGPL1, EFHD2, SET, PON2, DECR1, RPS3, TMEM176B, DAPP1, CXCL12, ZFYVE16, ARPC1B, FCHSD2, SPECC1, ABCA1, TTC1, MYO5A, RB1, SNX6, FKBP1A, MYADM, PRKCA, ITSN1, OGFRL1, ANPEP, ITPR2, C1QBP, MMD, TPI1, HNRNPLL, ADCY7, GCA, BLOC1S6, RPLP1, ATL3, HNRNPC, FBXO28, SIKE1, GPR171, PPP4R3B, OST4, NOTCH2, HNRNPR, PTPN22, MTDH, BID, ACER3, RPS21, PABIR2, EIF4EBP2, MOB3B, TRIM22, HADHA, MAP2K1, ELK3, MSN, AMZ2, UBE2N, UCP2, RPL4, FLOT1, RPS24, FTL, IDH2, OXA1L, GIMAP8, DOCK4, MPEG1, RBX1, CHD1, FAR2, SLAMF7, ASPHD2, SPTLC2, GDI2, RPL9, HLA-DOB, AKNA, NET1, RNH1, NCF2, PLPP1, GRK3, WDFY2, TLE1, LACC1, MNDA, CD1E, CHN2, NDUFA12, CSK, CSF3R, SRSF2, HLA-DRB1, GOLIM4, UTP3, CHD6, LASP1, WDFY3, RCN2, TMEM131L, P2RY14, USP10, LPXN, SCN4B, SRSF1, POU2F2, CASP4, HIPK3, RIPOR2, GPR34, SFT2D2, PLEK, FUCA1, PKM, SPTY2D1, PLSCR1, FAM107B, RPL37, ATXN1, RSU1, PIK3C2A, CASP1, DSC2, AKAP6, C6orf62, ATP5MC3, VAC14, NAP1L1, CHCHD2, OSTC, RPL35A, TLR4, CASD1, ACTG1, DCK, ILF2, TAF15, TTYH3, MKNK1, CBX5, FCHO2, MFSD1, SERP1, PLEKHM3, BCL6, HNRNPA2B1, ADAM8, NAGA, GPR155, SPTAN1, ZNF609, MCL1, RBM3, NDUFA6, TMT1A, CEP128, POLR2D, CMKLR1, ACSL5, TRIO, OAZ1, CLN8, KDM2B, RPL37A, RAB11FIP1, PYURF, ZCRB1, RPS11, KIF16B, TRIM14, ACSL1, RPS16, EEF2, ESD, SNRNP27, ATP5MC2, ATP11C, PALLD, VPS13D, NDUFB3, SAMHD1, ADGRE2, RPL19, ITGB2, CTSD, ZC3H15, CCAR1, LSM6, ARHGEF12, SYF2, ETV6, SAT1, LY86, PTRHD1, JAK2, SMC4, FLT3, DCLRE1C, AP2A2, CCNI, PTP4A2, PPP6C, CHMP5, S100A10, FAM135A, IVNS1ABP, NR1D2, POMP, CERK, IQCB1, PIK3R4, RASSF3, FMNL2, PIP4K2A, MYO1F, CDV3, RPS18, CYB5R3, GTF3A, ARL6IP1, RSL24D1, RPL13A, SIGLEC1, SRSF4, LNPEP, TXNDC15, MRC1, CYTIP, DMXL2, NACA, MTMR10, CAPNS1, CBL, SELENOS, PRXL2C, ATXN10, PDK4, PEA15, PCNA, SH3BGRL3, RPS17, GNG5, CD33, TXN, EIF3E, CD81, CD36, RPS2, ITM2B, NMI, DIAPH1, DDX39B, PRDX1, TMEM243, DHX15, GOLGA8B, RAP2B, ERAP2, PLEKHF2, LMO4, IL6ST, IDH3A, RPL28, HNRNPH2, RAB11A, AAK1, RFTN1, USP1, WBP11, DIPK2A, DPY30, YBX1, RGS19, FNDC3A, FOXN2, RPS13, APEX2, ANXA4, TCF4, COTL1, CLIC1, TCHP, EGR1, CD52, S100A6, ENPP1, CAB39, ICE1, DR1, YIPF3, BICD1, QPCT, PBDC1, TMEM97, PWP1, PPP1R15B, HNRNPA1, CST3, BZW2, COMMD7, CAND1, IL18, RPS8, AIM2, SLC38A1, OTUB1, RPL34, TIMP2, IL17RA, TRAF5, TMEM167B, ADORA3, RANBP1, AP2B1, TIMP1, NAA50, GTF2A2, HIPK2, ZBTB20, HLA-DQA2, ARHGDIB, CD48, HDGF, ENPP2, AGPAT1, CTSL, ME1, CREBRF, RPS20, NDUFAF3, SNX25, EBNA1BP2, ASAH1, CPNE1, CD63, AP1S2, SERTAD2, EPB41L3, NUBPL, IGLL5, VSIG4, HDLBP, SMARCA5, TMEM107, BET1, HECTD2, A2M, PSMB6, MIA3, FDFT1, B2M, ADGRG5, GSN, RPS15A, YWHAZ, PARM1, UQCRH, RPL18, SRP9, RPS19, RTN1, SRSF3, GTF2E2, ACTB, SNN, ID2, CMAS, EIF3I, WDR43, ABCE1, HMGCR, GALNT7, PTMS, LYZ, GMFG, ARF1, KLHL5, CAMKK2, MSR1, GUCY1A1, STK17A, EDEM1, MGAT4A, PSAP, OXSR1, ATP5F1E, SEC24A, RPL32, PSMB1, MARCHF8, AKR1B1, PPIA, ARF6, STON2, GPAT3, EML4, PFN1, MS4A4A, TFDP1, BCLAF1, GABARAPL2, NCALD, ARHGAP30, ATAD2B, BMP2K, OFD1, BTG1, MYD88, BCL11A, ITPRID2, BLOC1S2, NDUFAB1, GATM, CD74, PTPRC, RPL5, ADAM9, SRP14, DYNC1LI1, TUBA1A, THEMIS2, RAB30, ARLN, TAP2, TNFAIP8, PPP1R12B, C3AR1, MYCL, ELOVL5, TES, ERO1A, BTLA, CHRAC1, COX5B, LSP1, SLC24A4, MRPL20, LDHA, SLC38A2, RLIG1, PDIA6, ADAMDEC1, HEATR5B, SDCCAG8, AXL, HMGN1, MYOF, YIPF1, TSG101, FRMD4B, TENT2, PRCP, PSME2, SRGAP1, CXXC1, PLAC8, ACTN1, STIM2, HNRNPD, TMBIM6, PARK7, GGTA1, PHB2, ARF3, RTCA, SPINT2, NRP1, HLA-E, G3BP2, REEP5, ARL4C, RPL39, VHL, PGK1, STK38, SLCO2B1, LGALS1, PTPRE, LMBR1, CLEC4A, STAB1, FAM222B, HPS5, SNX9, ECHDC1, FYTTD1, VCAN, CADM1, SERPINB9, CHP1, WNT5A, CMTM6, EIF4G3, ZNF22, MYC, ST3GAL5, HIGD1A, PTMA, CCND2, SEC13, RPS15, PBX3, STX3, IFI44L, CD44, CIITA, GTPBP8, OSBPL3, DHTKD1, SMC1A, EIF4E3, TTC9C, SERF2, GBP2, VPS41, GNG7, NDUFC2, IMP3, C9orf78, ELK4, STX6, SLC40A1, RPL24, HTT, CCDC6, FOXJ3, HLA-DQB1, POGK, MARCKS, MCUR1, AHCYL2, ANXA2, XRN1, REPIN1, PDE6D, SNX3, RPLP2, BAG4, CTSB, KDSR, CCL4, SLC7A7, UVRAG, ADGRE5, TCF12, S100A4, ARPC5, SULF2, UBL5, TMSB4X, TYROBP, GCH1, MITF, HLA-DPB1, DAPK2, KLHL2, PMP22, FAU, STARD4, PIK3CG, BRK1, SSB, SF3B6, ACTR3, GBP4, IFITM2, EIF3A, ADA2, KIAA1143, PPHLN1, MAPK1IP1L, HIF1A, ATP6V1B2, SUB1, DHCR24, RPL13, MRPS31, BRI3BP, C1orf21, SRPRA, SRSF8, HSPA4, GALNT3, ZFAND6, LCP1, RNF130, IL2RG, PLIN3, DAB2, FBXO7, MBD2, GTPBP4, MYH9, PA2G4, RPRD1A, MS4A7, ITGA9, ATP2B4, PPT1, CDC42SE2, CYFIP1, HMGB1, GSTP1, ZNHIT6, SFMBT2, HMGA1, WIPF1, EXOC5, PAQR8, CCT2, CAT, MRPS16, CEP350, TPMT, CS, PSENEN, SLC35A5, ITPR1, OSBPL9, GASK1B, RPS12, PFDN5, ANXA7, C21orf91, POLR2K, MYO9B, EIF5B, RAB29, DOCK7, N4BP2, C1QB, PPP1R2, C2orf69, TIAM1, RPL31, CAMK2D, RPLP0, LAPTM4A, ZDHHC17, IFT25, TMEM230, RPL22, MTPN, NAAA, SMAP2, SCARB2, FADS1, MYEF2, KLF13, SPPL2A, RGS1, SCML1, RHOA, RPS7, BAZ2B, GBP5, ADAM19, PAWR, ERLIN1, RBM12, GCSAM, TSPAN2, MAGEF1, LITAF, BASP1, CCNG2, AGFG1, CACYBP, IGF2R, SELL, LAIR1, RPL15, EEF1B2, GNPDA1, ATF6, SELPLG, ZNF711, CYLD, MAFB, EIF3M, ZFP36L1, DENND5A, TNPO1, HCST, CNOT7, USP14, CDH17, SC5D, FAM20B

Column: 41467_2022_32691_MOESM4_ESM.xlsx-fig_3d_cluster_markers_table-X
Caption: of the ‘Seurat’ pipeline30 to identify cell type-specific transcripts distinguishing each cell population (Fig. **1**)  Supplementary Data 1
Genes (1265): SH2D1B, ZNF217, MDFIC, GPR171, PITPNC1, NUCB2, KLHL6, IL1R1, ARFGEF1, IL2RB, PSMG2, ANKRD36, SYNE2, DENND11, IVNS1ABP, TSPAN5, APMAP, QKI, RSRP1, RPS5, CDC123, ARHGAP5, UBE2E3, LARP1, CTSB, NDC1, CYFIP2, ITM2C, CD84, PARP2, COMMD3, NCAPD2, ATP5MC3, HSP90AB1, CLTC, TIGIT, CAPZA1, LRRK1, STT3B, ACTR2, HLA-DPA1, TMEM14C, PPM1L, CAND1, S100PBP, COX8A, ADAMTS17, LARP4B, CD96, RESF1, BTBD7, USP1, PRPF40A, ATP6V0D1, NPC2, CEP57, SYTL3, NRM, HPS3, VPS50, DNAJC9, NDUFB3, ZNF706, LUC7L, LCORL, DIDO1, ATG3, PGK1, SEMA4D, SF3B6, DYNLT3, LMAN1, GLRX5, ANLN, ANKRD12, STMN1, SMC5, ACER3, CDK2AP2, AP3B1, MRPL42, CHD7, SLFN11, NMT2, RPL14, PIK3C3, RCN2, TOPBP1, CENPF, HOPX, NUP155, DONSON, SLC38A2, PARPBP, SLFN5, MACF1, CCDC117, SLC1A4, HLA-DMA, H2AZ1, AEBP2, SLC7A1, COX7B, TTF2, AKAP9, TANC1, CENPE, ADK, TARS1, SERTAD2, CCDC88A, FANCD2, MCM2, SRRM2, SSH2, CCNA2, UBB, EEF1E1, ZNFX1, TOGARAM2, NDUFS3, NDC80, PHKB, ASPM, SYTL2, OSBPL8, CDC7, NIFK, NF1, WRNIP1, NMD3, CCT2, TMEM168, EIF4EBP2, STK38L, EIF3A, CD63, STK26, ALG8, POLQ, NDUFA5, UBE2C, PHF3, TMEM70, NCOR2, HMGB1, ITGB2, RACGAP1, HLA-DQB1, ZBTB44, TFDP1, CCT3, CSTF3, DAPK2, TAF7, UBR7, ADAM17, MAP4K5, FYB1, CORO1C, GMFB, CDK5RAP3, MAN1A1, DIP2A, EIF2AK1, SH3BP5, RNF125, TUBA1C, RCAN3, MTHFD2, TOR1AIP1, CLSPN, PSMD14, POLD3, CHMP5, PTTG1, PSME3, STARD3NL, TOP2A, DST, ABI2, ETV6, TAOK3, SPATS2L, SNRNP27, ARHGAP19, TC2N, ARPC5, BRCA2, CHUK, FBXO46, PRMT3, PPP1R9A, DERL2, ANKRD26, GTF3C6, FBXO11, H2AX, RAB27A, ZNF22, RASA1, BZW1, TBL1XR1, HADH, HMMR, KNL1, MAP2K1, TUG1, PLAGL1, RYBP, FLI1, KIF18A, BCL2, VPS35, NUCKS1, HDLBP, PLAC8, SPG21, PPIF, RNF34, FYTTD1, HERC1, NUP37, GZMK, UBC, LYPLA1, OSTF1, KLRC1, MARCHF1, ACADM, SRP9, MMADHC, NOL4L, DRAM2, NRDC, UBQLN2, RCBTB1, YWHAH, EIF3D, CSK, UQCRH, SSRP1, DTL, SRP14, SRGN, ALDOC, SBNO1, NOP56, GFOD1, SMC1A, COXFA4, PNRC2, CSE1L, CCDC50, CCT5, HSP90B1, BAZ2B, ITGA1, SUV39H2, HCST, ZNF638, PHB2, CDH17, PIK3AP1, MAF, NCOA4, CMTM6, ENO1, HPRT1, H2AZ2, CD74, EZH2, ADCY3, CD3G, RHOQ, RHOA, SRSF10, SRSF3, MEF2A, BMP2K, PNISR, VDAC3, FBXO21, PDIA6, RHOG, GZMA, PPP2R5A, GDAP2, TUBA1B, UTP18, IPO5, CD4, NOL11, CST7, TPI1, SUB1, HIPK2, HMGCS1, PDLIM1, KLRB1, RFC4, GPR34, TYMS, ATXN10, TRA2B, CEP170, INPP4B, CDIPT, CHEK1, HELLS, CD46, PRC1, KIF22, RUNX3, ZWILCH, TXK, NONO, ARCN1, CCNG2, TMEM87B, BUB1, EFHD2, CCDC14, DAAM1, MRPS35, GAPDH, ZDHHC20, MYD88, GINS2, MORF4L2, WASHC4, UBQLN1, HNRNPK, MLXIP, STAT1, MOB1A, CDCA7L, PSMC6, GALNT1, ANXA5, RALBP1, SORL1, SAT1, VAPA, SGO2, RPL32, DARS1, ANP32E, CD81, PPA1, NKG7, FN3KRP, NXPE3, CD8B, SATB1, TLE1, PLCG2, ARPP19, CBLB, CMAS, KDM5B, GFPT1, COPB2, SAMD3, BIRC2, ABLIM1, FER, MRPL13, MYO5A, RNF111, PIAS2, IDH2, KRAS, ATP5PD, EAPP, FIGNL1, MCM5, CYRIB, UNG, PHACTR2, TENT5C, ERN1, MYBL1, ODF2L, PKM, OSBPL11, HDGF, WDFY1, SNTB2, CXCR4, ZNF721, UBA1, KHSRP, UQCRQ, CLTA, GPR82, PCNX4, N4BP1, FANCI, NRIP1, ADGRG6, SLC25A40, SNU13, PTPN22, PPM1B, SEC11A, PSMB2, ZFAND5, CXXC5, MAN1A2, TAF1, FNDC3B, PTPN12, VAV3, HSPA5, KLRC2, MED13L, SDCCAG8, CIP2A, RPL11, MDH1, HLA-DPB1, CIAO2A, RBMS1, RTKN2, CUL5, LTB, ITM2B, ARHGAP45, PRPSAP2, GNLY, CCT8, DUT, FGL2, PTPN4, GSE1, IKZF3, UBXN7, LRR1, RAD21, DCP2, ITGB1, NCBP1, NMT1, ARPC2, SERF2, RFWD3, BTF3L4, TRIM44, ZDHHC21, LYST, DYNLL1, REEP3, PFN1, PDE3B, LTA4H, DESI2, LYN, TMEM123, AK2, LPP, DDHD1, NUP58, EEF1B2, FAM107B, ATP1B3, SVIL, NUP205, MASTL, RBL1, APLP2, AOAH, PPP2CA, ZBTB20, CASP8AP2, PAN3, APOBEC3C, SERPINB1, DBF4, SPIN4, AAK1, PTEN, LYZ, CD44, CHD4, BTG3, DPYSL2, TIFA, CD2, MCM6, CENPP, NUP107, KPNA2, SAFB2, PSMA3, ADARB1, POLR2K, VIM, AGPAT5, TSN, SET, RBM3, SFMBT2, DHX8, RAB11A, ATF4, SLC16A1, MAD2L1, CASD1, CD38, LAMTOR1, CTDSP2, DNAJC8, SUN2, PSMD7, MYL6, PAG1, CPAP, RAD17, KPNA6, MANEA, NUCLEOLIN, PSMG1, SDHAF2, JAK2, APOBEC3G, LNPEP, CFL1, LDHA, HELZ, TNPO2, CBX3, STAG2, MYL12A, CAT, MAP3K7, GOLGA8B, MTHFD1, TBCA, SS18, JMJD1C, SLC25A5, AKR1B1, ARHGAP11B, LAPTM5, PLEKHB2, KMT2C, CANX, HAT1, UCP2, TSC22D3, GINS1, SRM, MDH2, CEP83, LYSET, ACO2, KRT86, DNAJA1, LST1, KLHL5, CTBP2, GSTO1, CPNE3, PKN2, ANXA7, NCAM1, MCEE, PDIA4, BMPR2, RB1, CKAP2, NET1, FANCL, BLM, CCP110, ATP5F1B, PPT1, NDUFB4, CLINT1, METTL9, PDE7A, XBP1, NUDCD2, KDM2A, CNOT6, LDHB, MRFAP1, NAA25, RPN2, SLAMF6, CMC1, FOS, SNRNP25, CIT, NCALD, ANXA1, ELK3, CELF2, TMX3, CLNK, TMEM150A, VKORC1L1, RFC5, PCMTD2, AHNAK, STOM, PGD, GMNN, POLE2, ACSL3, PRKCH, YTHDF3, NSD2, IFITM2, ZWINT, MTMR3, TCF19, SPOCK2, SIK3, RAD51AP1, SDF2, RPAP3, ZNF609, HMGXB4, MRPS21, SACM1L, KLHL9, MCM4, FTH1, RMP64, AP1S2, ALOX5AP, SMC2, SARAF, COMT, MANF, CYCS, EPB41L2, IL7R, POC1B, KAT7, RPA2, THOC1, VDAC1, IKZF2, PCDH9, CDK1, TCF7, MBP, CLOCK, SNAP29, CRYZ, UBE2A, CDCA7, RAB11FIP1, SEPTIN11, KCTD12, ADAM10, NAP1L1, STRBP, REST, CWF19L2, EDRF1, AGO2, EMC4, REV1, ARHGAP9, KHDRBS1, PPCS, SLC25A3, LCP1, CACYBP, TBCB, EXOSC9, DHX9, PRDX4, BLMH, CD101, BOD1L1, MCM7, SLC12A6, USP37, CPA3, RDX, UBE2T, CALCOCO2, NDUFA1, GNPTAB, NCAPG2, BARD1, RCOR3, MS4A2, FBXO5, DCTN6, ZC3H4, MBD4, ACAA1, HSPD1, NIN, PHTF2, KCTD5, COX20, RANBP1, RPA3, MCL1, RFC3, CDK13, ETS1, TXN, TET2, RPL9, SEC24B, MGAT4A, KIR2DL4, XRCC5, ATP10D, HAUS6, PRKACB, LASP1, CKS1B, SLBP, SECISBP2L, TPD52, PAPSS1, ADIPOR2, RPLP0, NUSAP1, TMED8, METTL14, RRM2, PRPS2, FEN1, RNF130, ATAD2B, DDX21, JPT1, NDUFB1, BUB1B, EML4, NUMB, NOL8, ARHGEF12, TPT1, TUBB4B, ECI2, CYSLTR1, PARK7, LDLR, WDR11, CARD8, SAAL1, ZNF644, RPL38, NAA20, FAM111A, SAXO6, TNFRSF17, TRIB2, STK39, OAT, HERPUD1, IDH3A, FAM3C, ABCB1, CD69, DLL1, CENPU, POMP, PLAAT4, SMIM19, CMIP, CDK4, FERMT3, PSMB8, CYB5B, TRIO, KIF20B, KLRG1, TYROBP, RAD18, LAP3, MCMBP, CHD1, MAPK1, COX6C, RASA2, PCNA, MGAT5, USP48, BTN3A2, ELOC, ERH, RAB30, MTCH2, DTYMK, EIF2S2, TUBB, MAPKAPK2, IFI44L, NOTCH2, SMC4, NDUFS2, HNRNPF, HSPA13, GEN1, MPC2, ZNF326, MZT1, C1GALT1, OGFRL1, AKR1A1, LPIN1, RAC1, ATP8B4, YWHAE, RNF168, FOXP1, TNRC6A, RAB14, CENPK, PYHIN1, MYCBP2, ARPC3, GTF2F2, LSM3, IL18R1, YWHAQ, WDR26, CIDEB, CYTIP, CEP95, TANC2, TPX2, PPP1R7, NASP, EIF4A3, HNRNPL, SEC23B, SEL1L3, ATAD5, NEDD9, RUNX2, CRTAP, HINT1, NUP42, HLA-DQA1, CD8A, MRPL57, PRDX3, ZNF791, SELENOS, GOLGA8A, SKA2, SRSF2, INPP5F, MAPRE1, NARS1, PPP1CC, SEC24D, FBXL4, PTCD3, TGFBR1, GTF2A2, SEPHS2, BRI3BP, NCOA1, TCF3, GNG5, CCL5, KLRF1, TLK1, IQGAP1, ATP10A, ESCO2, DENND1B, TMX1, TCP1, ANXA2, APEX1, PRR11, YWHAG, HPF1, SLA, NEMF, ARHGEF3, ZBTB4, MSH6, TMEM68, TXNIP, CDC40, CNTLN, CLDND1, COTL1, UTRN, CD160, EIF3H, SYNE1, AKAP17A, FOXO1, FGR, PLK4, GDI2, ZFP36L1, RTCB, BCL11B, RMND5A, NCAPG, SENP7, MRRF, PPP1R8, PSMD1, PTGDR, RPL34, SAR1A, PRELID3B, PHB1, CD200R1, HYCC1, H4C3, HSP90AA1, HNRNPR, GIMAP7, CYB5R4, PPP3CA, PLEKHA5, CD2AP, TAF1D, PDHB, SMC6, CEP152, ANP32A, FCER1G, ZKSCAN1, WEE1, PSMA1, ILF2, SNX14, ADGRE5, MFF, PTMA, BASP1, MEF2C, APIP, NCOA6, RASSF5, TALDO1, NPM1, IFI44, RECQL, CYRIA, CLPX, DZIP3, UBL5, OAS3, HERC3, MSH2, PRKCB, DNAJB11, ZNF367, ACTN4, PRPF8, POLR3K, SNX10, BLOC1S6, MCTP2, SRP72, POGZ, CHMP3, CYB5R3, SRSF5, SELENOP, RPS6KA5, ARHGAP11A, GNG2, BRIP1, PDK1, ATP5F1A, MRPS23, RAD23B, HACD4, SUZ12, SPTLC2, NAP1L4, AKNA, SNRPD1, TBC1D9, DGKA, UBA3, ALG5, BMI1, NHERF1, COX11, KDSR, TOX2, NLRC3, FOSB, SH2D1A, TUBA4A, SWAP70, MKI67, UQCRFS1, PAK1, MALT1, SSBP2, ICMT, WDHD1, CRIM1, EPAS1, TIAM1, BIN2, GRN, CSF2RB, SQLE, CPSF4, IRF8, RRM1, SHCBP1, MPHOSPH9, HNRNPH2, ENTPD1, HLA-C, CD226, THEMIS, SUGP2, PSPC1, FH, ATP5PF, DNMT1, MAP3K5, UBE2E1, SUMO3, SIDT1, KDELR2, SPCS3, GFM1, CCDC66, USP47, HLA-DMB, MAP3K1, CHST12, PRNP, HLA-DOA, MAML2, RFLNB, NR1D2, RORA, FCGR3A, RUFY3, MRPL18, SENP6, ACIN1, HUWE1, ARL8B, VPS53, PGM2L1, SP140L, RAB4A, SCML4, ZBTB1, CEP295, BIRC3, TRNAU1AP, PRDX1, MFSD11, EIF3M, SMC3, PAFAH1B1, BCAP29, PLXDC2, PRIM2, GIMAP6, AHR, IRAG2, KAT2B, KRIT1, C12orf75, SLAMF7, KNTC1, ANP32B, DENND4C, FANCA, SLC4A10, PLEK, ID2, ADAM28, KLHL20, REV3L, HLTF, CLEC2B, CKS2, MCM3, RBBP8, RMI1, PPP2R5E, MTPN, ITGAE, CDC23, ATM, GNAI2, KIT, EVL, CAPZB, GNAQ, ZEB2, BUB3, METAP2, JARID2, ARL6IP1, CCDC141, NDUFB9, STMP1, SYVN1, PPIA, HDAC2, SEC61B, PCID2, LITAF, GCA, ZBED4, CCNB1, SLC39A10, PCBP1, DCK, CENPN, BRCA1, TTC39B, RAB7A, SNX3, SNRPD3, TMPO, ATP5PB, ADAM8, TUBGCP3, NFKB1, PRF1, PAICS, DSN1, NIPBL, ATP8A1, APBB1IP, SMAP1, KIF14, ATP5F1C, PCYOX1, DUSP6, NUF2, HMGN1, DNA2, ZGRF1, MMS22L, CD48, ECH1, SMCO4, HMBOX1, TSLIG3B, FTL, SMARCC1, GYG1, BRD2, VOPP1, BCL7B, COPS3, RGS10, EZR, KIF11, H3-3B, TACC3, GGH, ABCE1, STK17A, AKT3, PLSCR1, STARD4, SKIL, AUTS2, GORASP2, RAN, RPS12, CHCHD2, CCNDBP1, TMEM258, HNRNPA1L3, KDM4C, XAF1, CKAP5, PSMA4, HLA-DRA, RALGAPA2, YBX1, PSMB1, DEK, DYRK1A, ANKLE2, RSRC2, SREK1, DLD, AZIN1, NUDT21, GUSB, CHD9, SPINT2, SPINK2, PSME2, PPP1R15B, USP34, CLEC2D, CALM2, HSPA4, SUMO2, SF3B3, HSPA8, SPOPL, PLXNC1, SSH1, LRRCC1, LIN54, CYB5A, DOCK10, PTPN2, ZCCHC7, PIH1D1, ACYP1, AFG3L2, COX7A2, PARP1, ATAD2, HDAC9, PAXBP1, LSM6, IQGAP2, MAN1C1, TIMELESS, POLR2G, RPLP1, HMGB2, MCTS1, ODC1, POLA1, ACTG1, PEX1, WDR48, CCDC18, MEX3C, PSMA5, NBN, DENND5A, OXCT1, RBPJ, EGLN1, ECT2, USP28, SRP19, SUMO1, CDC50A, PSIP1, CNOT8, APC, SEC24A, MELK, SF3B2, GGCT, SMURF2, SRSF7, PCLAF
